Paper: PMC8162686
Source: Rummagene, which extracts columns of genes from supplementary tables. Genes are given as human symbols even where the study used another organism, and not in the table's order.

Column: pone.0252354.s005.xlsx-Gene_List-Unnamed_3
Caption: filter background noise. A total set of 1073 genes were identified from this analysis (**S1 File**)  This file contains the list of the downstream genes of Peg3 in 30 metabolic pathways that were derived from ChIP-seq dataset.(XLSX)  Click here for additional data file
Genes (904): PPP1R12A, HDLBP, MNT, RTN4, SETDB1, NR2C1, PDGFC, SYPL1, TICAM1, PMP22, ENC1, DDIT4, SYDE2, WIZ, SESN3, DLG1, GIPC1, PRPF40B, HOXA6, GRHL3, ASCC3, CSK, COL4A2, AQP7, RPL17, MSL3, NAPB, PTS, RMP64, PPIA, BORCS6, EAPP, PPP2R2B, TRPM3, AP1G1, KLHL9, SPG7, GADD45B, TMEM158, ASCC1, AP3D1, KCMF1, KREMEN1, POLRMT, RPL13, SMARCA5, SAR1A, NQO2, CASP3, GJA1, PFN1, PRDM4, NACA, TMEM229B, NIBAN2, RAB21, ACADL, MECOM, SNX9, LRRC61, DCAF12, TATDN2, SLC25A3, CAPG, SFT2D3, CLEC2D, FARP1, EIF4B, INHBB, NPR1, EMC6, TOGARAM1, E4F1, TTC9C, RIC8B, ARF1, TBCC, INO80D, CTCF, RIPOR1, PIP4K2C, AKR1A1, RPL32, TAF10, TFAP4, SUMO3, WDHD1, GLUD1, VPS4A, E2F3, RHOA, TSLIG1, CAMLG, PSIP1, ACTR8, MAT2A, DNAJB2, SENP8, CASTOR2, GLG1, ARMC5, ATPAF2, PMM1, DAB2, TUBB, SMARCC1, ARID3A, SRA1, GATAD1, ARMC8, GASK1B, EGR1, CALM2, F3, SEC16A, NUP133, CCAR1, SPRY2, PPP4R3A, IGFBP5, KDM6B, FBXL3, ARNT, PRORP, RSRC1, ERBIN, CRYZ, SLC7A5, TYW3, DDAH2, BIRC2, RPS8, CACNA1A, FASN, CAMK2D, ABCB8, MED24, ADAM10, USP15, YPEL5, RORA, BCDIN3D, LETM2, CD276, FAM135A, ARGLU1, RAP1B, NR2F6, SLC3A2, RANBP2, SNTB2, SCARF2, SEMA3A, RABGAP1, TLE1, RAB34, PABPC4, GGA1, LIG4, SLC35E4, FBXO33, UNC5C, AIG1, XPOT, VEZT, GRK5, SPAG9, GPBP1, DOK4, MYO16, UFSP2, SENP5, UBE2H, P4HA1, PIP4P2, ZBTB2, HOXA4, NYAP2, COMTD1, SRSF7, SYDE1, NHSL1, DNMBP, SLC5A6, YARS2, THADA, BAHCC1, SOCS2, STAU2, TMEM39A, NDFIP1, BPGM, DYSF, TRIM8, FUBP1, DUSP11, AZIN1, PCF11, TESK2, REV1, MIA2, NEGR1, DPP3, MYOF, CERS2, MAGOHB, UPF1, SAMHD1, NID2, AP2M1, FHDC1, SIAH1, TMEM131L, UBXN7, VAPA, FAM110D, MTSS2, DOT1L, PPP2R1B, APP, FAABTP, EML3, PIK3R4, MAP3K1, ARID1B, DNMT3B, CUEDC1, SATB2, TXNRD1, SLC17A6, NUP93, COL1A1, NES, DGAT2, LASP1, VPS37A, COPS5, ARL8B, TAF1D, TBK1, GSK3B, NTHL1, OGA, FAM110B, NDST1, CALD1, KANSL2, ITGB5, PTGFR, TELO2, RPS10, SPRY4, SLC35B1, USP33, RSPO3, SESN1, MEIS3, ARL1, SIRT1, STK11, HOXA5, NUS1, NOTUM, GNS, WNK1, KANSL1, ARID1A, FGFR1, RBM4B, RPS15, RGS3, NEDD4, UBE2G2, ATP13A1, FAAP20, ELOC, MSANTD3, SETD7, HMGXB4, RBM25, MAT2B, ARPC2, ATP6V0E1, ARPP19, MBD6, SP2, ABL2, MDM2, PPP2CB, TTC39C, SEMA3E, AMD1, RRP8, STAT5B, TNPO2, PNP, VTA1, FLI1, NDUFAF4, IYD, REX1BD, SGO1, ERRFI1, PKNOX2, ARID5B, TENT4A, ELAVL1, RIN1, XKR6, OLFM1, TMF1, SORBS2, PCDH20, CTNNA3, ZMYND8, ENTPD6, CTSK, TIMP3, TRMT10A, RBMS2, PKD2L2, ZMIZ1, CD248, VPS9D1, POLR2A, CORO2B, SEC63, PLA2G4A, CDC50A, PTPN12, BCR, TCF12, LACTB2, TFAP2B, ZFAND3, TMEM151B, EIF4A1, DDX20, SLC4A3, CDKN1B, ZBED4, MIDN, ZBTB12, YTHDF2, EDNRA, GEMIN2, RCC2, BTG3, PDK2, DOHH, ZCCHC14, RNF145, UBE2A, ELK3, PXN, CIC, CDCA2, LRIG3, PLEKHH2, SPSB2, JADE1, PTPN14, LATS2, HSP90AA1, ARHGAP23, ACIN1, POFUT4, LIN7C, ELF1, NUMA1, TSFM, DNAJB4, IRS2, NRBF2, BMPR2, TMEM245, SAMD4A, TESK1, DDX21, ACOT2, WWP2, ANO6, TANGO6, ZC3H3, HCRTR2, ZNRF2, NFIX, ARFGAP2, DNAJB6, CSPP1, PDE4A, MYO9A, MTHFR, TENT4B, FBXL20, PPID, PRKCD, TOMM20, CRAMP1, ZNRF1, ECE1, TRAF7, ADAT2, NDUFS7, PRIM2, MBNL2, SCO2, FKBP14, UNK, CRADD, RGMB, MMUT, PCNT, RPL37, AFF4, EPC2, HECTD1, CDKN2C, HECW2, MAFF, COG4, LDLRAD4, RCC1L, KDM7A, WDR35, NEFH, PIGV, RBM33, CDK9, ZFPM1, BIN3, TRAM1, HLCS, EEF1A1, USP37, CPE, SYNE1, HSPA1A, MTA3, ELF2, YWHAZ, TYSND1, ZFP1, EPHA4, TMEM65, SFR1, SART1, KLF9, RALYL, TBPL1, RHOQ, HNRNPA2B1, CCN2, KMT2D, ATP2B1, MRTFA, ADAMTSL4, KEAP1, GXYLT2, ADGB, SLC38A2, PRPF39, CDK19, LRRC41, GRB14, RHOBTB2, XKR5, TOP3B, TMEM144, RAB11A, BTF3, IL1RAPL2, RASA3, REXO1, ARHGAP28, PTP4A1, TIMM10, RHOBTB3, LRRC20, TAFA2, PXYLP1, TRIM47, FIZ1, PIK3R6, FYTTD1, SNRPA1, MSL1, DNAJB14, NR6A1, AP5S1, SMIM8, KDM5A, BCLAF1, NCOR2, ITSN1, KDM5B, PIM3, HDAC7, SKI, PYGL, MIF4GD, SDC1, RAB18, PLXDC1, ATP6V1G1, SIPA1L2, LIMS1, POFUT2, ATAD1, NEXN, EED, ITGB1, HNRNPM, LRP1, ARID3B, DDX23, INPP5A, PPDPF, RPIA, RPL10A, OAZ1, DCAF8, ACTG1, RARA, HOXA2, PIM1, ST3GAL2, FTO, FAT1, FBXL17, SLC39A13, WNT9A, RPL7L1, ATP6V1A, ATL2, CSF1, KAT7, PPP1R9B, PTPRK, RUFY2, LOX, ABCA12, ATP6V0D1, TMEM154, KPNB1, RAB10, MAF, BAG3, CMSS1, STK17B, TP53, KAT6B, SELENOT, BMP2K, SERINC1, RTN3, COPB1, UHRF2, EFNA4, METTL1, SMURF2, RPL15, TET3, RAB14, ADRA1B, ABCF2, THAP11, NAP1L1, IGF1, JADE2, MEA1, TPM4, RPTOR, NR1H4, RPL23A, STAT6, MAU2, CAPZB, TMEM131, PSKH1, TPRA1, QRICH1, NNAT, CD63, DHX38, DTWD2, HSPA4, GALNT11, POGZ, EIF5, CDC16, TULP4, NAA30, EFNB2, GSE1, TMEM212, NRIP1, PPP4R1, SUCLA2, PTBP1, LARGE1, PDE10A, GABARAPL1, RNF217, CHD3, NFAT5, KRT222, GOT2, RPL29, PIK3C2A, PDF, TAX1BP1, TTC7A, PKD1, USP19, BAZ2A, PDE7B, TTF1, TCF3, GIPC2, MMP14, SPAG7, ING1, OSBP, PRDM15, CDK6, DDB2, CWC25, SIVA1, AKAP11, DYRK2, STT3B, GAL3ST3, NNMT, PHC2, COL6A2, NDUFB7, UQCRQ, NEO1, STK35, CHST8, PDZD9, HNRNPAB, TDG, SLC16A6, USP2, WRN, FUBP3, CCT2, WDR7, EHMT2, PAIP2, LIF, SLC36A1, SNAI2, CASZ1, NUP107, MTA2, CXXC5, HNRNPL, FAM76A, TAF5L, INTS6, PHF12, IZUMO4, NXPH4, PHACTR2, CNOT2, PAFAH1B2, PPIB, FBXL7, UBE2E3, RAB12, KPNA4, GEMIN7, RDX, PI15, NCDN, PLEKHA2, RPL12, PUM3, MAP4K4, BCL6, EIF4A2, PKIG, PRRC2B, HAPLN1, JARID2, HSP90AB1, AHNAK, NCOR1, IDH3B, MEF2D, DLG4, ARL4C, FRS2, NPY1R, SKIL, UBE2I, POLR2M, LARP4, JUND, LSM11, SKIC8, GRIP1, WTAP, IQGAP3, AHCYL1, ZBTB7B, ONECUT2, NRG1, ARHGEF25, GAREM1, MAP7D1, EWSR1, NR4A2, PRICKLE1, PKDCC, GPR19, ZZZ3, NFATC3, SBF2, NOTCH2, LEMD2, MIER2, LIPT1, CUL3, GRB10, DUSP14, DDX50, COL3A1, NAGK, CDH3, MLF2, SULF1, CSNK1D, RTL1, CTDSP2, ADGRG6, REV3L, C2CD5, P4HTM, GSN, GOPC, UQCC2, TNS2, MARK3, EGLN1, GRIN2D, FAF2, STAT3, CFAP77, DUS1L, EXOSC6, SOCS1, OSGIN1, CDK17, PPP2R5B, SHOX2, MAML2, SCRT2, CHD1L, H1-0, RFX4, TLE3, ATP13A3, GTF2B, TTC39B, ANK3, TPK1, PARVA, ATXN1L, TLE5, REEP3, AFF1, KCNN1, KLHL21, ANTXR1, CACNA2D1, LDB1, CCDC146, AARS1, SH3GLB1, ACOT7, B3GNT9, UCK2, COL4A1, GATAD2B, PPP6R2, DUSP1, RABGGTB, UBE2N, GGNBP2, B4GALNT1, PPA1, NEIL1, IRF2BP2, KMT2C, DCN, CPSF6, SMCHD1, MXI1, CNKSR3, EYA4, CCT8, G3BP1, TRIM41, CISD2, MUL1, MED13, NUDT4, CHN1, POLA2, MEX3D, RWDD1, COL5A2, KIF5B, SUFU, PAWR, CFL2, AATF, TRIM16, BLOC1S1, MRPL58, GLB1L, TMEM259, RAD51AP1, PIP5K1A, DUSP4, CERS1, RAB36, ZFP90, TAB2, PDE12, ARL2, TMPO, STAP2, DCTN2, GAMT, DYNC1LI2, POMGNT2, MCM5, FBLN2, ACLY, RPL26, CD200R1, MORF4L1, RBM27, RAD23A, TRERF1, MTHFD1L, ATP2C1, CLTC, SEH1L, MED23, DPYSL3, ZFHX3, SMAD6, DIAPH1, DYNC1H1, THRAP3, EPB41L2, PALLD, TRIM7, GATAD2A, LRRC4, GNA12, BLTP3B, NR1I3, BRSK1, TEX14, CTU2, FOXJ1, EXOSC4, RNF2, LMBRD1, EEA1, FOXO3, LEMD3, ATP6V0A1, TANC2, EPC1, VEZF1, EIF4G1, PLEC, CCDC102A, GNPDA1, LUZP1, PNRC1, TMTC2, MTMR3, PPM1A, MAPK9, GNPAT, UNC5B, TMEM183A, SPHK1, PTPRG, BRAF, FOS, WDR12, TIMM9, PABPC1, DUT

Column: pone.0252354.s005.xlsx-Kegg-Unnamed_4
Genes (30): IDH3G, SDHB, PDHA2, SUCLG1, FH, OGDH, IDH2, SDHA, IDH3A, CS, PDHA1, ACO1, PCK1, OGDHL, IDH1, ACLY, PDHB, SDHC, SDHD, PCK2, DLAT, SUCLG2, MDH2, PC, ACO2, SUCLA2, DLD, DLST, MDH1, IDH3B

Column: pone.0252354.s005.xlsx-Kegg-Unnamed_6
Genes (34): APIP, LDHC, CBS, SDS, AHCYL1, BHMT, LDHAL6A, LDHAL6B, CDO1, GOT2, MPST, DNMT1, SRM, MAT2A, ADI1, SMS, MTAP, DNMT3B, LDHA, CTH, ENOPH1, LDHB, GOT1, MTR, TRDMT1, DNMT3L, AHCYL2, MAT1A, IL4I1, AMD1, MAT2B, DNMT3A, TAT, AHCY

Column: pone.0252354.s005.xlsx-Kegg-Unnamed_8
Genes (62): ALDH3B1, AKR1A1, PDHB, ALDH3B2, LDHC, ALDH3A1, PGAM4, PFKP, HK3, LDHA, TPI1, ACSS2, GCK, DLAT, G6PC1, ADH1C, GAPDH, LDHAL6A, ENO1, BPGM, ADH1A, PKLR, ALDH1A3, DLD, ACSS1, ALDH1B1, PDHA1, PGAM2, HK2, ADH4, ALDH7A1, ALDH9A1, PGAM1, ALDH3A2, GALM, LDHAL6B, PKM, PCK2, PGK2, PFKM, ENO3, ADH5, PGM2, ADH7, PGM1, ALDOB, LDHB, ENO2, FBP1, ALDOA, HK1, ALDOC, ADH6, PFKL, G6PC2, PDHA2, GPI, ADH1B, ALDH2, PCK1, FBP2, PGK1

Column: pone.0252354.s005.xlsx-Kegg-Unnamed_10
Genes (24): DHCR7, TM7SF2, MVD, PMVK, HMGCS1, GGPS1, MVK, IDI2, HMGCR, FDFT1, DHCR24, LBR, IDI1, MSMO1, ACAT2, ARV1, FDPS, SQLE, HSD17B7, CYP51A1, EBP, SC5D, NSDHL, LSS

Column: pone.0252354.s005.xlsx-Kegg-Unnamed_12
Genes (18): ACACA, FASN, ACSL3, ACSL5, ACSF3, ACSBG2, ACACB, HTD2, OLAH, HSD17B8, MECR, CBR4, ACSL1, OXSM, ACSBG1, ACSL6, MCAT, ACSL4

Column: pone.0252354.s005.xlsx-Kegg-Unnamed_13
Genes (38): ACAT2, ACSL3, ACADS, ADH7, GCDH, ACSL6, CPT2, ACADSB, HADHB, HADH, ECHS1, ECI1, ACSBG2, ACADL, ACADVL, ADH4, ALDH9A1, ALDH2, ACOX1, ACAT1, ACSL1, ALDH3A2, ACSBG1, ACADM, ALDH1B1, ACOX3, ADH5, CPT1A, ADH1A, ALDH7A1, ACAA2, ECI2, ACSL4, EHHADH, ACSL5, CPT1B, CPT1C, HADHA

Column: pone.0252354.s005.xlsx-Kegg-Unnamed_15
Genes (42): ACSL4, HADH, ADH1A, CYP4A11, ACADM, ADH6, ALDH2, ECI2, GCDH, ADH1C, ADH1B, ACSL6, CYP4A22, ACAA2, ECHS1, ADH7, ACAA1, ACSL3, ACAT2, ADH4, ACOX3, ALDH1B1, ECI1, ACADS, ACADVL, ACAT1, ACSL5, CPT1A, HADHB, CPT2, ACOX1, ALDH9A1, ALDH7A1, ADH5, ALDH3A2, ACSL1, HADHA, CPT1B, CPT1C, ACADL, EHHADH, ACADSB

Column: pone.0252354.s005.xlsx-Kegg-Unnamed_17
Genes (75): JMJD7-PLA2G4B, PLD1, DGKD, PLA2G4A, PCYT2, PLA2G3, ETNK2, PLPP2, GPD1, DGKG, CHAT, PCYT1A, GPAT2, PLA2G4E, ACHE, PLA2G10, LPCAT3, PLA2G2E, GNPAT, GPD2, PHOSPHO1, LCAT, LPCAT2, AGPAT4, PLA2G1B, PLA2G2A, PTDSS1, LYPLA2, MBOAT2, AGPAT1, CHKB, LPCAT1, PLA2G4B, LPGAT1, AGPAT2, GPAT4, DGKZ, DGKI, CRLS1, ADPRM, PLA2G2C, PLA2G6, PEMT, CDS1, PLA2G5, ETNK1, MBOAT1, PLPP1, PLA2G2F, DGKQ, CHPT1, CDIPT, PLD2, AGPAT3, PLA2G15, GPD1L, LPCAT4, PLA2G12B, DGKB, DGKH, PISD, CDS2, MBOAT7, GPAM, LYPLA1, PLA2G2D, DGKA, PLPP3, PTDSS2, LCLAT1, CHKA, PCYT1B, PGS1, DGKE, PLA2G12A

Column: pone.0252354.s005.xlsx-Kegg-Unnamed_19
Genes (45): RPN1, FUT8, ST6GAL1, MGAT4B, ALG8, ALG10, DPAGT1, ALG14, MGAT5B, STT3A, GANAB, MGAT4A, MGAT3, ALG5, ALG10B, DAD1, DPM2, MGAT2, MGAT1, ALG11, MOGS, B4GALT3, MAN2A2, MAN1A1, ALG3, MAN1B1, DOLPP1, ALG12, STT3B, TUSC3, MAN1A2, ALG2, ALG6, DPM1, ALG9, MAN1C1, B4GALT2, MGAT5, RFT1, MAN2A1, RPN2, DPM3, ALG13, DDOST, B4GALT1

Column: pone.0252354.s005.xlsx-Kegg-Unnamed_21
Genes (26): PFKM, PGD, RPE, PGM1, TKT, DERA, RPIA, ALDOB, FBP2, PFKL, G6PD, PFKP, ALDOC, RBKS, PRPS2, PRPS1, TKTL2, TKTL1, PGLS, H6PD, FBP1, PRPS1L1, ALDOA, TALDO1, PGM2, GPI

Column: pone.0252354.s005.xlsx-Kegg-Unnamed_23
Genes (17): MTHFD1, TYMS, SHMT2, FTCD, MTR, MTHFD1L, DHFR, MTHFS, AMT, ALDH1L1, SHMT1, MTFMT, MTHFR, MTHFD2L, ATIC, GART, MTHFD2

Column: pone.0252354.s005.xlsx-Kegg-Unnamed_25
Genes (155): IFNA21, IFNA7, LEPR, SOS1, IL6R, IL20RB, CREBBP, SPRY1, IL22RA2, CSF3, CBL, IL10, IL2RG, PIAS1, SOCS2, PIK3CD, SOCS4, IL2RA, SPRY4, IL10RB, PRL, CSH1, CCND3, IL13RA1, IL12RB2, IFNL3, GHR, PIM1, IL23R, CBLC, CSF2RA, IFNAR1, SOCS5, IL23A, CLCF1, IL12B, SPRY2, PIAS3, TSLP, IFNGR1, IFNA17, PIK3R3, IFNA2, GH1, CBLB, IL26, LEP, SPRED2, EPO, SOS2, IFNA14, IL20, IFNA16, IL9R, IL6ST, EP300, IFNA5, IL2, IFNL1, SOCS3, STAT4, STAT5B, IL24, CCND2, IL10RA, PIAS2, IL15, IL9, TYK2, IFNA4, IL5RA, STAT1, OSMR, IFNA13, IL6, CSF2, LIF, IFNA10, CTF1, GH2, PRLR, PIK3CB, IL15RA, IL22, IFNA1, IL3RA, OSM, IFNL2, IL7R, IFNLR1, PIK3R2, AKT2, SOCS1, IL12RB1, PTPN6, STAM, CISH, LIFR, SPRED1, IFNB1, PIK3R1, IRF9, GRB2, CNTF, PIK3R5, IFNAR2, BCL2L1, CNTFR, AKT1, IL11RA, IFNK, STAT5A, IL13RA2, CCND1, CRLF2, SPRY3, SOCS7, JAK2, MPL, IFNW1, MYC, IL21, IL5, JAK3, IL4R, IFNA6, STAM2, IFNGR2, IL12A, IL21R, CSF3R, STAT3, IL13, IL11, IFNE, CSF2RB, AKT3, IL22RA1, IL2RB, PTPN11, PIK3CG, IL3, IL7, PIK3CA, JAK1, IFNA8, IFNG, PIAS4, EPOR, IL19, TPO, IL4, STAT2, IL20RA, STAT6

Column: pone.0252354.s005.xlsx-Kegg-Unnamed_27
Genes (44): GCDH, ALDH3A2, PIPOX, SUV39H1, HADHA, BBOX1, SETD1A, EHHADH, ECHS1, EHMT1, AASS, AASDH, KMT5B, DLST, PLOD2, OGDHL, AASDHPPT, ACAT2, SETD1B, AADAT, NSD3, TMLHE, HADH, ASH1L, OGDH, PLOD1, ALDH1B1, EHMT2, PLOD3, SETDB2, ALDH9A1, KMT5C, ALDH2, SUV39H2, NSD1, SETMAR, NSD2, SETD7, DOT1L, KMT5A, ACAT1, SETD2, ALDH7A1, SETDB1

Column: pone.0252354.s005.xlsx-Kegg-Unnamed_29
Genes (266): PLA2G2D, NFKB2, SOS1, MAPK14, FGF6, IL1R2, NGF, TP53, PLA2G12B, MAP2K7, CACNA1F, CACNG3, ELK1, IKBKG, PLA2G6, MAPK8IP3, NTF4, DUSP4, MAX, PLA2G2F, RELA, GNA12, HSPB1, PAK1, TGFB1, RAP1B, MAP2K2, MAPT, SOS2, MAPK13, PRKX, CACNA1C, HSPA8, PLA2G12A, CACNA1A, PLA2G1B, FGF11, TGFB3, PLA2G5, DUSP14, FLNB, ARRB1, RAC2, NFATC2, RASA2, PTPN7, RELB, CACNA1H, PRKACA, FGF1, FGF4, MAP3K20, CACNA1E, CACNG5, FGF2, IKBKB, AKT3, RASGRP1, NFKB1, MAPKAPK5, MAP4K3, MAP2K6, NFATC4, MAPK7, MAP2K1, DUSP10, NR4A1, PPP5C, CHP2, MOS, PPM1B, MAP3K7, DUSP1, PPP3CA, FGF14, FGF20, RASA1, CACNB4, CACNG7, PLA2G4A, FGF17, FGF3, CASP3, RPS6KA1, CRK, DUSP5, CDC42, PPP3CB, PLA2G4B, PPP3R2, TNFRSF1A, MAP2K5, FGFR3, AKT1, MAP4K4, PLA2G2A, MKNK1, FGF16, MAP3K14, PDGFRA, MEF2C, RRAS2, FGF22, MAP3K6, CACNG8, CACNA1I, GADD45A, TGFBR1, PRKCA, CACNB2, NLK, FGF18, PLA2G2C, CD14, ARRB2, RAC1, RAP1A, NRAS, MAP3K8, DUSP2, PDGFB, CACNA1B, MAPK8IP1, TAB1, TAB2, MAPK8IP2, GNG12, RRAS, ATF2, FGF19, MAP3K12, TAOK1, NTRK1, EGF, BRAF, CACNB1, STK4, MAP4K1, HSPA1L, JMJD7-PLA2G4B, LAMTOR3, MAP3K3, GADD45B, TAOK3, PLA2G4E, DDIT3, GRB2, ELK4, FASLG, MAP3K11, FGF21, FGFR1, DUSP16, PDGFRB, CACNB3, CACNA2D4, MAPKAPK2, MAPK3, MAPKAPK3, IL1B, PPP3R1, ATF4, EGFR, RAF1, FGFR4, MAP3K2, MAP2K3, TNF, CACNG6, RPS6KA3, CDC25B, RAC3, FGFR2, RASGRF2, FLNC, MAP3K13, MAP3K1, CACNG1, CACNG4, PTPRR, DUSP9, HSPA6, MYC, FGF8, RPS6KA2, TRAF6, BDNF, MAP3K4, CACNG2, PRKCG, HRAS, PPM1A, MAP3K5, RAPGEF2, IL1A, FGF23, AKT2, MAP2K4, FGF5, DAXX, TGFBR2, PLA2G2E, FOS, CACNA1D, RPS6KA5, FLNA, MECOM, STMN1, RASGRP4, FGF9, DUSP8, HSPA1B, FGF7, CACNA1S, CACNA2D2, MAP4K2, CRKL, MAPK11, PAK2, HSPA1A, CACNA2D1, MRAS, KRAS, ECSIT, FGF13, PRKACB, GADD45G, NTF3, MAPK10, MAPK8, RPS6KA4, PDGFA, DUSP3, IL1R1, CHUK, FGF12, PPP3CC, MAPK9, MKNK2, TRAF2, JUND, PRKACG, NTRK2, FAS, PTPN5, CACNA2D3, JUN, RASGRP3, PLA2G3, MAPK12, PLA2G10, NF1, RASGRP2, RPS6KA6, SRF, FGF10, DUSP6, TAOK2, CACNA1G, PRKCB, HSPA2, STK3, RASGRF1, DUSP7, MAPK1, TGFB2

Column: pone.0252354.s005.xlsx-Kegg-Unnamed_31
Genes (52): PIK3R3, AKT2, AKT3, VEGFA, MTOR, EIF4B, MAPK1, PGF, BRAF, HIF1A, PIK3CA, STRADA, PIK3R2, INS, RPS6, EIF4E, RICTOR, PRKAA2, CAB39L, RPS6KA1, IGF1, AKT1, TSC2, PIK3R5, ULK2, VEGFB, RPS6KA3, MLST8, RPS6KB1, STK11, RPS6KB2, RPS6KA2, RPS6KA6, PIK3CG, TSC1, PRKAA1, ULK1, CAB39, EIF4E1B, RHEB, RPTOR, PIK3R1, VEGFC, VEGFD, PIK3CB, EIF4E2, PIK3CD, DDIT4, MAPK3, EIF4EBP1, PDPK1, ULK3

Column: pone.0252354.s005.xlsx-Kegg-Unnamed_33
Genes (44): GTF2H4, RPA4, ERCC2, GTF2H1, GTF2H2, RFC1, POLD1, ERCC6, ERCC3, POLE3, DDB2, RFC4, POLE4, ERCC4, POLE, RAD23B, XPA, RPA1, RFC3, CUL4B, POLD4, POLD3, GTF2H5, CCNH, GTF2H3, RAD23A, RPA2, MNAT1, RFC5, ERCC5, ERCC8, LIG1, POLE2, XPC, ERCC1, CETN2, RFC2, DDB1, RBX1, CUL4A, POLD2, PCNA, RPA3, CDK7

Column: pone.0252354.s005.xlsx-Kegg-Unnamed_35
Genes (61): CXCL8, IL1B, CASP8, RELA, PYDC1, TRAF6, CCL13, MAP3K7, TAB1, NLRP3, CCL7, IKBKB, CASP1, CARD9, NLRC4, HSP90AB1, MAPK14, CASP5, MAPK12, NFKBIB, NFKB1, MAPK9, MAPK1, NOD2, CCL2, HSP90AA1, MAPK3, BIRC3, CHUK, IKBKG, ERBIN, IL6, CARD6, PSTPIP1, MAPK8, TRIP6, HSP90B1, NOD1, PYCARD, CCL8, CCL5, MAPK11, CXCL2, MAPK10, NLRP1, SUGT1, MEFV, NAIP, NFKBIA, RIPK2, TNFAIP3, TAB3, IL18, TAB2, CXCL1, CARD18, CARD8, XIAP, MAPK13, TNF, CCL11

Column: pone.0252354.s005.xlsx-Kegg-Unnamed_37
Genes (110): PPP3CA, PPP2R5D, MAPK12, STAG3, CALM3, ITPR2, ADCY4, AR, CAMK2D, SPDYC, PPP2R5E, PPP2R5A, CCNE1, PRKACB, ADCY3, CDC16, MAD2L2, ANAPC11, ANAPC2, SLK, ADCY9, YWHAH, PPP3CB, CDC20, PRKACA, MAPK1, CALML6, ANAPC13, FBXO5, IGF1, SPDYA, PPP2CA, BUB1, CHP2, RPS6KA6, YWHAB, CCNB1, CAMK2B, CCNB2, PPP1CB, ANAPC7, IGF1R, YWHAZ, ADCY2, PPP1CA, YWHAQ, CDC23, PPP2R1A, ADCY5, AURKA, REC8, MAPK3, CALML3, CAMK2A, PRKX, ADCY8, MOS, PKMYT1, CDC25C, SGO1, PPP3R1, MAP2K1, PGR, PLCZ1, ITPR3, PPP2CB, CDK2, PLK1, INS, MAD2L1, CALML5, CDC27, RPS6KA2, ANAPC10, CAMK2G, PPP3CC, PPP2R5B, ADCY7, PPP2R5C, SMC3, SMC1B, CUL1, ANAPC5, CCNE2, SMC1A, ANAPC1, CALM1, SKP1, YWHAG, FBXO43, ADCY6, YWHAE, CDK1, PRKACG, RBX1, CALM2, PTTG2, PPP2R1B, ITPR1, CDC26, RPS6KA3, ESPL1, ANAPC4, CPEB1, PPP1CC, PPP3R2, RPS6KA1, FBXW11, PTTG1, BTRC

Column: pone.0252354.s005.xlsx-Kegg-Unnamed_39
Genes (129): COX8C, PPA1, NDUFB6, NDUFS2, ATP5F1D, ATP6V1G1, ATP5F1E, COX17, COX7A1, NDUFA2, ATP6V1F, ATP5PD, MT-CO2, NDUFV1, ATP6V0B, UQCRFS1, NDUFV2, NDUFS3, ATP6V1G2, ATP6V0A1, ATP5ME, NDUFC1, SDHA, MT-ND1, ATP12A, MT-ND4, ATP4B, ATP6V1C1, NDUFC2, SDHB, UQCRB, ATP5MC1, NDUFA11, COX4I1, ATP6V1E2, UQCR11, COX5B, COXFA4, NDUFA8, ATP6V1G3, UQCRC2, MT-CO3, ATP5PB, ATP6V0A2, UQCRHL, NDUFS5, ATP5MG, NDUFB4, NDUFS7, NDUFS6, ATP6V1B1, PPA2, MT-ATP6, ATP5MF, ATP6V0A4, NDUFB2, COXFA4L2, NDUFB3, COX7A2, COX6A2, ATP4A, MT-ND4L, ATP6V1E1, NDUFB7, ATP6V1C2, ATP5MC3, NDUFB5, UQCRH, NDUFA5, COX7B, ATP6V1D, SDHD, COX5A, MT-ND3, MT-CO1, CYC1, ATP5F1C, NDUFAB1, COX15, NDUFB9, COX6B2, MT-ND6, NDUFS1, ATP5PF, COX6B1, LHPP, ATP6V0E1, NDUFA10, NDUFS8, NDUFB1, COX10, NDUFS4, MT-ND5, COX6C, SDHC, ATP6V0C, NDUFB8, ATP5PO, MT-ATP8, NDUFB10, MT-ND2, COX6A1, NDUFA6, UQCRQ, COX8A, MT-CYB, ATP6V1H, ATP5F1A, NDUFA9, ATP6AP1, TCIRG1, ATP6V0E2, NDUFA3, COX4I2, ATP6V1B2, NDUFA1, NDUFA7, COX7A2L, ATP5MC2, UQCRC1, UQCR10, ATP6V1A, NDUFV3, COX7B2, COX11, COX7C, ATP6V0D2, ATP5F1B, ATP6V0D1

Column: pone.0252354.s005.xlsx-Kegg-Unnamed_41
Genes (68): MDM2, TNFRSF10B, IGF1, CCNB1, CASP3, TSC2, STEAP3, TP53, BBC3, ZMAT3, GTSE1, PMAIP1, RRM2, THBS1, CHEK2, TP73, CCND3, GADD45A, SESN1, SERPINB5, PPM1D, CDK4, EI24, CASP8, BID, CCNG2, CCND2, CHEK1, PTEN, RRM2B, CCNE1, SFN, CCND1, CCNB3, CDK6, DDB2, CDKN2A, CDK1, MDM4, ATR, TP53AIP1, SIAH1, SERPINE1, CCNB2, SESN2, COP1, BAX, SHISA5, APAF1, CASP9, PERP, IGFBP3, CDK2, FAS, ADGRB1, ATM, CDKN1A, CYCS, CCNG1, CD82, RCHY1, GADD45G, GADD45B, RPRM, SESN3, TP53I3, CCNE2, PIDD1

Column: pone.0252354.s005.xlsx-Kegg-Unnamed_43
Genes (325): FADD, MMP2, RB1, SMAD4, BCL2, WNT5A, FGF11, DAPK3, CBLB, PLD1, AKT3, CHUK, CKS1B, PTCH2, LAMB1, WNT11, FN1, FGF4, LAMA2, PRKCG, WNT10A, HSP90AB1, CREBBP, DVL2, SOS1, LAMA4, WNT2B, SUFU, TRAF3, HHIP, ARAF, PLCG1, BRCA2, WNT7A, PIK3R1, RASSF5, FZD1, TGFB2, BIRC5, VEGFA, FGF3, ARNT2, ITGA2, HSP90AA1, SMAD2, FGF23, ARNT, TGFBR2, RXRA, PIK3CA, FGF12, CDKN1A, TP53, GSK3B, PIAS2, FGFR2, CTNNA3, FGF8, E2F3, KRAS, TRAF6, PIK3R2, FGF14, TGFB3, NCOA4, CASP9, COL4A4, GSTP1, TRAF1, LEF1, RALA, MMP9, FZD2, BMP4, BAD, WNT3, AKT2, FGF18, NFKB1, HDAC1, PIAS4, TGFBR1, COL4A2, KLK3, EP300, CCDC6, CDKN2B, SMAD3, RALB, CEBPA, RASSF1, RAD51, PIAS1, SLC2A1, PDGFRB, FZD6, BCL2L1, EGFR, PRKCA, LAMC1, FZD4, CTBP1, IGF1R, CSF1R, FGF9, RAF1, CRKL, RBX1, TCF7L2, IL6, NRAS, BIRC3, JUP, MAPK3, PML, RXRG, AKT1, PLCG2, SKP2, CRK, BRAF, BCR, WNT6, E2F1, MAP2K1, HIF1A, CXCL8, RALGDS, SMO, WNT7B, SPI1, WNT1, ELOB, FGFR3, FZD10, MITF, MAPK10, FGF1, CCNE1, WNT10B, MMP1, WNT3A, FGF17, AXIN2, FOXO1, PTK2, XIAP, IKBKG, SOS2, MSH6, RAC3, BMP2, FGF6, IGF1, RARB, E2F2, MTOR, CTBP2, FGF16, LAMB3, FZD3, PDGFRA, CYCS, TCF7L1, PDGFB, LAMA3, KITLG, TRAF4, MAP2K2, LAMB2, TGFA, PTCH1, CSF2RA, TCF7, TPM3, ITGA3, STAT3, GRB2, ELOC, WNT9A, RARA, FLT3, NKX3-1, RALBP1, FGF22, CBLC, COL4A1, TRAF5, MSH2, RET, CCND1, EGLN3, RHOA, HGF, CSF3R, PIK3CD, GLI3, SHH, NOS2, LAMA1, TPR, MDM2, LAMB4, RAC2, LAMC3, JUN, MAX, PIK3CG, WNT8B, MECOM, CASP3, CDK6, IKBKB, VHL, CTNNA2, CCNA1, PGF, TRAF2, PIK3R3, AR, GLI1, CCNE2, PDGFA, FGF2, ABL1, NFKB2, ERBB2, ITGA6, HSP90B1, CDH1, FH, FGF20, RUNX1T1, FGF10, EGLN1, MET, FGFR1, CDKN1B, CDK2, AXIN1, PTGS2, BAX, MAPK8, FZD7, MYC, CTNNB1, FZD8, ITGB1, TFG, CDC42, PRKCB, CBL, FASLG, APC, WNT9B, PIK3R5, FLT3LG, STAT1, LAMC2, LAMA5, PAX8, FZD9, FGF19, MSH3, FGF21, EGF, WNT2, DVL1, GLI2, ITGAV, STK36, ETS1, FGF5, FOS, STAT5A, BIRC2, HDAC2, RXRB, FZD5, VEGFB, FGF7, ZBTB16, NFKBIA, CTNNA1, COL4A6, PPARD, RELA, PPARG, DAPK1, WNT4, FAS, NTRK1, RAC1, STAT5B, MAPK9, CDKN2A, PIK3CB, APPL1, TGFB1, EPAS1, EGLN2, DVL3, APC2, DCC, PTEN, JAK1, CUL2, CASP8, PIAS3, CDK4, DAPK2, MAPK1, VEGFD, FGF13, MLH1, VEGFC, KIT, HRAS, WNT5B, RUNX1, STK4, ITGA2B, BID, WNT16, WNT8A

Column: pone.0252354.s005.xlsx-Kegg-Unnamed_45
Genes (69): GK2, APOA5, CPT1A, LPL, ACADL, MMP1, ME1, ILK, ACOX1, DBI, SORBS1, SCP2, RXRB, SCD5, CYP8B1, SLC27A2, CD36, RXRG, CYP7A1, PCK1, OLR1, SCD, GK, APOA1, ACSL1, RXRA, PPARA, SLC27A6, FABP4, FABP6, FABP2, CPT1B, SLC27A5, CPT2, EHHADH, CYP4A22, FABP5, APOC3, SLC27A4, UBC, CPT1C, ACAA1, AQP7, ACADM, ACOX2, HMGCS2, UCP1, ACSL3, ACSL6, ADIPOQ, ANGPTL4, FABP7, FADS2, ACOX3, PLTP, ACSL4, PLIN1, SLC27A1, FABP1, PPARG, ACSL5, CYP27A1, PDPK1, NR1H3, FABP3, CYP4A11, APOA2, PCK2, PPARD

Column: pone.0252354.s005.xlsx-Kegg-Unnamed_47
Genes (97): NME1-NME2, POLR1A, TK2, POLR2J3, ENTPD6, POLD2, POLR2I, CTPS1, NUDT2, CANT1, CMPK1, UPP2, UPP1, PNPT1, POLA2, POLR2L, POLE, POLD4, TXNRD2, POLD3, NT5M, PNP, ENTPD4, TYMS, TXNRD1, POLR3A, NME4, NT5C3A, POLR2J, POLE4, CDA, POLR3B, DPYS, POLD1, NT5C1B, UPRT, POLE2, POLR3G, POLR1C, UCKL1, NME5, RRM2B, CMPK2, CAD, PRIM2, POLR3GL, DTYMK, NT5C, POLR3F, POLE3, POLR1E, NT5E, RRM1, PRIM1, POLR2B, DCTD, NME3, DPYD, UPB1, POLR2E, UMPS, DUT, POLA1, ENTPD3, TK1, NME1, POLR1B, DHODH, NT5C2, RRM2, NME2, POLR1D, NT5C1A, DCK, NME6, POLR2J2, POLR2D, POLR3C, ENTPD8, POLR2G, POLR3D, POLR2F, POLR2A, POLR3K, POLR3H, TYMP, POLR2K, NME7, ENTPD1, UCK1, CTPS2, POLR2C, UCK2, ENTPD5, POLR2H, ITPA, POLR1H

Column: pone.0252354.s005.xlsx-Kegg-Unnamed_49
Genes (17): NSDHL, EBP, FDFT1, CEL, DHCR24, SQLE, HSD17B7, CYP27B1, SC5D, LIPA, CYP51A1, MSMO1, LSS, DHCR7, SOAT1, SOAT2, TM7SF2

Column: pone.0252354.s005.xlsx-Kegg-Unnamed_51
Genes (29): POLR3F, POLR2L, POLR2I, POLR2A, POLR1D, POLR2B, POLR3G, POLR2H, POLR2F, POLR3D, POLR2K, POLR1H, POLR2J3, POLR2J, POLR3B, POLR3H, POLR1E, POLR1B, POLR1A, POLR1C, POLR2E, POLR3C, POLR2C, POLR2G, POLR3A, POLR3GL, POLR3K, POLR2D, POLR2J2

Column: pone.0252354.s005.xlsx-Kegg-Unnamed_53
Genes (57): EXOSC5, LSM2, SKIC3, DCP1B, NAA38, DDX6, ZCCHC7, ENO1, CNOT1, HSPA9, SKIC8, TENT4A, LSM7, ENO3, C1D, DCP1A, CNOT6L, DCPS, HSPD1, EXOSC6, PARN, EXOSC10, CNOT7, PNPT1, PAPOLA, MTREX, DCP2, XRN1, PAPOLG, EXOSC8, EDC4, CNOT8, DIS3, EXOSC9, ENO2, CNOT6, PAPOLB, EDC3, LSM4, LSM3, CNOT4, EXOSC7, XRN2, CNOT9, LSM6, CNOT10, EXOSC2, MPHOSPH6, CNOT2, EXOSC1, SKIC2, EXOSC3, LSM1, EXOSC4, PATL1, LSM5, CNOT3

Column: pone.0252354.s005.xlsx-Kegg-Unnamed_55
Genes (64): ADH6, RDH10, RDH12, ALDH1A1, CYP1A2, CYP4A11, CYP2C18, BCO1, UGT2B17, UGT1A6, UGT1A4, DGAT1, CYP3A4, UGT2B15, UGT1A3, UGT2A3, CYP3A5, CYP2A7, RDH16, RDH8, DHRS3, RDH5, AWAT2, CYP2A6, UGT1A9, RDH11, DHRS9, UGT1A10, CYP2A13, CYP3A43, RETSAT, DHRS4, ADH7, UGT2B11, RPE65, DHRS4L2, CYP2C19, CYP2B6, DGAT2, CYP3A7, CYP26B1, CYP26C1, ALDH1A2, ADH1B, CYP1A1, LRAT, UGT2B10, UGT1A7, ADH4, UGT2B28, UGT1A1, CYP2C8, CYP4A22, UGT1A8, ADH5, UGT2B4, ADH1A, PNPLA4, UGT2B7, ADH1C, UGT1A5, CYP2C9, UGT2A1, CYP26A1

Column: pone.0252354.s005.xlsx-Kegg-Unnamed_57
Genes (16): ENPP3, PHPT1, ACP6, MTMR6, RFK, ACP3, MTMR7, ACP2, FLAD1, ACP4, MTMR2, ENPP1, ACP1, TYR, MTMR1, ACP5

Column: pone.0252354.s005.xlsx-Kegg-Unnamed_59
Genes (106): MAPK14, MAPK13, PAK5, CD40LG, TEC, HRAS, NFATC2, GSK3B, PIK3R2, PTPRC, ICOS, PIK3CD, PRKCQ, NFKB1, MAP3K7, PPP3R2, CD28, NFKBIB, NRAS, MAP2K7, PAK4, CD4, CD3G, CBLC, PIK3R3, NCK1, IFNG, CD247, MAP2K2, IL5, VAV1, RELA, CDK4, CBLB, PIK3R5, GRAP2, LAT, BCL10, IKBKB, JUN, MALT1, RAF1, SOS1, PPP3CC, AKT3, PIK3CA, PTPN6, LCK, VAV2, IL2, MAP3K14, MAP3K8, PPP3CB, MAPK12, PIK3R1, IL10, PPP3R1, CD3E, MAPK3, NCK2, PDCD1, FYN, IKBKG, PIK3CG, PAK2, NFAT5, PDPK1, CSF2, VAV3, NFATC3, CDC42, PIK3CB, ZAP70, PAK3, PAK1, AKT2, CARD11, MAPK11, SOS2, CD8B, MAP2K1, NFKBIA, MAPK1, CHUK, NFKBIE, MAPK9, GRB2, KRAS, RHOA, FOS, NFATC4, CD8A, CD3D, LCP2, DLG1, IL4, CTLA4, PAK6, NFATC1, CHP2, TNF, PPP3CA, PLCG1, RASGRP1, CBL, ITK

Column: pone.0252354.s005.xlsx-Kegg-Unnamed_61
Genes (101): JUN, FOS, IFNA1, MAP2K7, CXCL8, IFNA8, TLR7, PIK3CB, IFNA17, IFNA10, MAPK1, MAPK11, CD40, LBP, CXCL11, IL12A, MAPK10, PIK3R3, CASP8, TICAM2, IRF5, RIPK1, MAP2K1, CCL3, CCL4, IFNA4, TLR1, TLR4, IRAK1, LY96, TLR9, IRAK4, AKT3, TBK1, CHUK, IFNA5, TLR8, MAP2K6, IFNA21, MAP2K3, PIK3CG, IL6, PIK3R1, TLR2, IKBKG, TLR6, IFNAR1, TICAM1, IFNA7, AKT2, SPP1, TNF, CD86, MAPK14, STAT1, IFNA16, MAP3K8, RAC1, MYD88, CD14, MAP2K4, IL12B, CD80, TOLLIP, PIK3R2, IKBKB, TLR3, MAPK8, TAB1, IFNA2, TLR5, FADD, NFKBIA, IKBKE, MAP3K7, MAPK12, CXCL9, IFNAR2, IFNA13, RELA, CXCL10, CCL5, MAPK13, MAP2K2, NFKB1, TIRAP, TRAF3, TAB2, IFNA14, TRAF6, IRF7, PIK3CD, CTSK, PIK3R5, MAPK9, PIK3CA, IFNA6, MAPK3, IRF3, IFNB1, IL1B

Column: pone.0252354.s005.xlsx-Kegg-Unnamed_63
Genes (11): PDHA1, BCAT1, IARS1, VARS2, LARS2, VARS1, PDHB, IARS2, LARS1, BCAT2, PDHA2

Column: pone.0252354.s005.xlsx-Kegg-Unnamed_65
Genes (149): SFRP5, PPP2CA, PPP2R1A, CTBP2, TCF7L1, WNT9B, CREBBP, RAC1, RUVBL1, PPP3CB, WNT8A, SFRP4, PRKACG, FOSL1, NKD2, CUL1, NFATC2, CSNK1E, TBL1X, PRKACA, LRP6, MAPK8, FZD7, PPP3CC, FZD3, FZD9, RAC2, CCND2, NFATC1, APC2, PRICKLE2, PRKX, PRKCG, NKD1, WNT3, CSNK2A2, FZD6, LRP5, PPARD, CER1, SOX17, CACYBP, PPP2R5E, CCND1, PPP3R2, CSNK2A1, CXXC4, CHP2, ROCK2, PPP2CB, SFRP1, DKK2, WNT4, WNT7B, TCF7, SMAD4, PLCB4, CAMK2B, PLCB1, CSNK2B, EP300, VANGL2, MYC, CAMK2G, VANGL1, WNT10B, SENP2, WNT2B, DVL1, RAC3, DKK4, FBXW11, TBL1XR1, PPP2R5C, AXIN2, AXIN1, WNT2, JUN, CCND3, WNT7A, FZD2, WNT5A, GSK3B, RBX1, PPP3CA, FZD5, PLCB2, WNT8B, PORCN, CSNK1A1L, TP53, PPP2R5A, CAMK2D, WNT9A, WNT10A, LEF1, APC, CTNNB1, PPP2R1B, MAPK10, MAPK9, PLCB3, FRAT1, MMP7, SMAD3, TCF7L2, NFAT5, WIF1, PPP2R5B, PSEN1, DAAM2, TBL1Y, SMAD2, CTBP1, CTNNBIP1, SIAH1, NFATC3, CSNK1A1, PRKCB, NFATC4, WNT11, PPP2R5D, DVL2, MAP3K7, CHD8, BTRC, DKK1, PRKACB, WNT1, DVL3, PRICKLE1, FZD4, FZD10, SFRP2, CAMK2A, FRAT2, FZD8, DAAM1, RHOA, PPP3R1, NLK, FZD1, PRKCA, ROCK1, SKP1, WNT5B, WNT3A, WNT16, WNT6
